Paper: PMC7416288 (part 2 of 2)
Gene lists read by software from the paper's tables and supplementary files (Rummagene). Names were converted to human gene symbols, whatever the organism studied; row order is not kept.

Column: 9435608.f4.xls-log_2-Gene_symbol
Caption: Table S4: differentially expressed mRNAs between tumor and normal tissues  Click here for additional data file
Genes (242): A2M, A2ML1, ABCA13, ABRACL, ADAMTS19, ADAMTS9, ADH1B, ADM, AIF1, ALG11, ALKBH7, ANXA1, AQP4, ARHGAP39, ARID5B, ARPC3, ASXL3, ASZ1, ATF3, ATG16L2, ATP1A1, BCL2A1, BOD1L1, BRDT, BRIX1, BTF3, C3, C4A, C4B, CALM1, CARD19, CC2D2B, CCN1, CCN2, CCSER1, CHRDL2, CHST11, CLRN3, CLUH, CNOT6L, COL16A1, COL1A1, COL1A2, COL3A1, COL4A1, COL4A2, COL5A1, COL6A3, COL8A1, COX6C, CRIM1, CTHRC1, CXCL10, CXCL2, CXCL8, CYCS, CYLC1, DCD, DGKI, DNAH17, DNAJA1, DST, DUSP1, DUSP5, EIPR1, EPGN, ETS2, FAM171B, FAM47A, FAP, FBXO32, FCER1G, FCGR1A, FCGR3A, FCGR3B, FER1L5, FGF16, FN1, FNDC1, FPGT, FTSJ3, GABARAP, GABRB1, GADD45B, GLIPR1, GNB4, GOLGA6L1, GPSM1, GPX4, GRM5, GTF3C6, GUCY1A1, H3-4, HLA-DQA2, HLA-DRB1, HMGN1, HTRA1, IER5, IGFBP5, IGFBP7, INHBA, IP6K3, ISCA1, IVNS1ABP, KANSL1L, KARS1, KCMF1, KCNJ8, KCP, KLF10, KSR2, LARP7, LCN2, LGALS1, LGALS12, LRRC36, LRRC39, LST1, LTBP2, LY96, MAGEA12, MGP, MMP12, MRGPRX1, MS4A6A, MSH5, MST1, MTA1, NAA60, NACA, NACA2, NNMT, NOL7, NPM1, NPY5R, NR1H4, NTSR2, NUPR1, PAIP2, PCBP3, PCDH10, PCM1, PCMT1, PDCD5, PDPN, PGK2, PLA2G7, PLAU, POU2F1, PPIA, PPIAL4A, PPM1K, PPP1R7, PRB4, PRH2, PSD, PSMD14, PTGIS, RAB31, RABL6, RACK1, RBM15, RBM34, RBMY1A1, RGS1, RHOT1, RLN3, RNF133, RORA, RP1, RPE, RPL13A, RPL26, RPL35, RPL37, RPL37A, RPP38, S100A10, S100A8, S100A9, SARDH, SATL1, SEC14L3, SELENOV, SERPINA1, SERPINA3, SERPINE1, SERPINF1, SERPING1, SETDB1, SF3B1, SFRP2, SFRP4, SH3GL1, SIK1, SLC12A9, SLC15A3, SLMAP, SNAI2, SNTG1, SOD2, SORL1, SPATS1, SRGAP2C, SRP14, STEAP4, SULF1, SULF2, SVBP, SYNPO2, TALDO1, TCEAL4, TFB1M, THBS1, THBS4, THEMIS2, THY1, TLCD1, TMEM131, TMPRSS11A, TMPRSS11B, TMPRSS6, TNNI3K, TOP1MT, TPM2, TUBB6, TULP2, TWIST1, UBE2Q2, UBE2V2, UBN2, UGT2B4, UTP14A, UTP14C, VIM, YIF1A, ZFP36L2, ZNG1A, ZNG1B, ZNG1E, ZSWIM2, ZYX

Column: 9435608.f4.xls-log_-2-Gene_symbol
Caption: Table S4: differentially expressed mRNAs between tumor and normal tissues  Click here for additional data file
Genes (77): ABCC3, ACTR2, APOBEC3F, ARL6, ASAP2, ATP2A3, ATP4B, BOLA2, BOLA2B, CBX5, CHD9, CKM, CLEC4C, DEFA5, DMD, DRC11L, FAM177B, FICD, H4C13, H4C3, H4C4, HACD3, HCFC2, HEATR3, HPGD, HRH4, IFI6, KIAA1143, KRT20, MAL, MAP3K13, MED18, MIF, MSH4, MT1E, MUC5AC, NAALAD2, NBEA, NBR1, NIBAN3, NME3, NXPH1, PALM3, PGR, PLEKHB2, PLEKHG7, POLR2E, POU4F2, POU4F3, PPP1R15B, PSCA, PSENEN, PTGDR, PTPRE, RHBG, RPL11, SCARA5, SLC31A1, SNRPN, SOSTDC1, SOX21, SP8, SST, STX16, TAX1BP3, TBC1D8B, TLK1, TMEM232, TMEM238, TMPRSS15, TNFRSF19, UGDH, UNC5B, ZDHHC12, ZER1, ZNF182, ZNF500
